Paper: PMC3019150
Gene lists read by software from the paper's tables and supplementary files (Rummagene). Names were converted to human gene symbols, whatever the organism studied; row order is not kept.

Column: 1471-2199-11-95.nxml--GENE
Caption: such genes would undergo miRNA-mediated regulation through mRNA cleavage rather than translational repression. Table **5**  Target predictions and genes deregulated by miR-128PHBPPAP2BATP6V1ASTAG1PRKXRPS6KB1CABLES2EIF2S2RGL2SH3BGRL2*DAZAP2FBXO33VPS4BPDHXSLC39A11ZZZ3E2F7GPAMPDIA5
Genes (18): BEX3, CASC3, DCAF7, DCUN1D4, FAM222A, GLTP, PAIP2, PKIA, PPP1CC, RNF144A, RO60, SEC61A1, SZRD1, TMSB10, UBE2E2, UBE2N, VANGL2, YWHAB

Column: 1471-2199-11-95.nxml--GENE_1
Genes (18): ATP6V1A, CABLES2, DAZAP2, E2F7, EIF2S2, FBXO33, GPAM, PDHX, PDIA5, PHB1, PLPP3, PRKX, RGL2, RPS6KB1, SLC39A11, STAG1, VPS4B, ZZZ3
